Source: Rummagene, which extracts columns of genes from supplementary tables. Genes are given as human symbols even where the study used another organism, and not in the table's order.

Genes (20): ACTB ADGRF3 AHNAK CDH1 CLU COL16A1 COL18A1 COL1A1 COL1A2 COL2A1 COL3A1 COL5A1 COL5A2 FGA GAGE12H GSN HBB PCSK1N TKT UMOD
Column: cancers-13-03786.nxml--Protein
Caption: tissue and are therefore proven not to be restricted to urine (for details, see **Table 6**)  List of HCC-31 peptide markers that were identified in human tissue or body fluids other than urineACTA1ACTBCOL3A1FGACLUGSN

Genes (7): CTSB CTSD CTSE KLK6 MEP1A MMP13 MMP3
Column: cancers-13-03786.nxml--Protease

Genes (6): ACTA1 ACTB CLU COL3A1 FGA GSN
Column: cancers-13-03786.nxml--Protein_Symbol

Paper: PMC8345155
